Paper: PMC13689393
Gene lists read by software from the paper's tables and supplementary files (Rummagene). Names were converted to human gene symbols, whatever the organism studied; row order is not kept.

Column: spectrum.01767-26-s0001.docx-0-Analyte
Genes (7): IL6, CCL2, VEGFA, IL4, IL10, EGF, IL2
